Paper: PMC11101681 (part 2 of 25)
Source: Rummagene, which extracts columns of genes from supplementary tables. Genes are given as human symbols even where the study used another organism, and not in the table's order.

Column: mmc1.xlsx-SAINT_NT_Analysis_MCM2_vs_GFP-Prey
Genes (1903): PLD3 CAPN2 HPRT1 ESYT1 EBNA1BP2 DDOST STK11IP AP3S1 UTP18 NOC4L SARM1 NSD1 PHB1 TTLL12 GTF2I SFPQ RPS16 HLCS DDX21 CUL2 EMSY FAM50A TCF20 SWAP70 CISD1 NSUN4 BMS1 ARHGDIA RNASEH2B FHOD1 TPD52L2 VTI1B COPB2 RPL14 ASPH RPS6 NRDC DIMT1 EIF4EBP1 LONP1 GYS1 MACROH2A1 LDHB AKR1A1 AP2M1 EIF3E PLGRKT GART PAFAH1B3 TAGLN2 POLR3A KIF26B EXD2 G3BP1 DNMT1 ATAD5 GGH KHDRBS1 ATP5MK CKMT1A RANBP2 EXOC2 COG4 ATP5PO RNF213 HADHB CCDC93 PCBP1 DNM1L NIPSNAP1 BSG TCERG1 CDC27 CUL1 RAB5A RPL22 EDC4 DDX24 RPLP0 WDR46 S100A9 GTF2A1 SSR4 MPG RAB5C MRPS2 EXOSC3 ITPR3 LAS1L RARS1 LANCL1 ACAT2 CTH PUF60 HDAC1 ADSL PES1 ZNF711 OPA1 NUP214 TMEM201 SEC61A1 DSP YBX1 TMED9 CAMK2D PHB2 SUN1 ESYT2 DDX28 TMEM214 ATAD3A PSMD3 CYB5B RPL31 SALL2 PTPMT1 ACTR2 NCDN ILF2 ATP5MG EIF2A NHLRC2 TM9SF4 SUGP2 MLH1 RPL19 PKN2 ARFIP1 ZCCHC3 RFC5 RPL35 VCPIP1 GSK3A TXNRD1 HSPH1 HDAC2 TWF1 MCM3 SBNO1 SEC24C SPTLC1 SMG8 GPATCH4 FDFT1 TTF2 DDX31 CDK12 MASTL ACSS1 USP14 MYH14 PSMC2 HERC2 SEC23B RDH11 MICU1 ZZEF1 IPO7 PSME3IP1 NOM1 RBM15 HGS APEH NUF2 CSE1L BRIP1 XPO6 PFN1 PCID2 MTDH BOD1L1 PRRC2B NDUFA9 USP39 ABCF1 APBB1 WDR70 DIS3 FKBP4 PREP LRP1 PHGDH DPM1 SETX TRIM25 ENO1 KYAT3 RPL17 NBN PEX5 ATIC TSLIG3A COPS2 NCBP1 SENP3 AIMP2 SMC4 PITPNB CYCS REEP4 VCP MAP7D2 CNDP2 ELOA DDX20 MAZ HNRNPC PSMD11 HNRNPA1 IFRD1 PTPN23 GAPDH BAZ1B MAP4 SAFB2 RRAGC MEPCE PSIP1 KRT18 NOP58 PTGDS ARHGAP29 IARS1 SCAF4 RPS19 SYNE2 CBX2 VPS36 IK PC MRPS24 WDSUB1 RRAGA YKT6 GSTZ1 PDCD10 RTN3 GSTK1 ACIN1 CERS2 SUGT1 DDX6 SGPL1 CYC1 MARK2 RAB6A ATAD2 DNAJC19 PRKACA CPNE1 ATP5PB NCOR2 HNRNPA2B1 CHCHD2 SRRM1 DYNC1H1 TMX2 RPL13 TRIM28 RPS23 HNRNPL CUL3 LARP7 PRRC2C TPI1 DOLPP1 CSNK2A2 GTF3C1 CTNNA1 YES1 CWF19L1 ZNF318 OCIAD1 DDB1 YTHDF2 DERA EIF2S3 ACAT1 HNRNPUL1 VPS26A PRMT5 MDN1 TOMM40 UBR4 UTP20 STT3B CRNKL1 MSH2 EMC7 FASN TCP1 NUCKS1 ARF3 ATR TMX3 SUB1 MINPP1 MATR3 GBE1 IPO9 ITGB1 AP1G1 RPS5 LMAN1 SF3B2 ERCC2 HSPG2 ARF6 XRCC6 GNPDA1 XPO1 GOLGA6L4 POLR2E CCDC88A CHD8 ACADVL GLUD1 MAGOHB TRIM33 LRRC59 STRBP CAB39 PRPF31 OGDH ROCK2 CMBL WASHC5 EMD NSUN2 EIF4A2 DLGAP5 PMS2 NSDHL VRK1 LEMD2 CUL5 MACROH2A2 KIF23 MRPS7 SACM1L TRIO TBCB ATP1A1 PTBP1 COPG1 PLEC CCT3 PRIM1 ZFC3H1 TECR PFKL ABCD3 KRR1 PRDX1 GANAB GNL2 VPS39 IRS4 TEX10 RPL29 PRDX6 RRP8 MRPS35 BLTP3A AP1B1 FMR1 WDR12 MTX1 MBOAT7 EEF1B2 SLC25A22 MACF1 EIF2S1 RPL23 UBN2 PCNT AGPAT5 APEX1 FAM162A RALA ELAVL1 PAICS PFAS XRCC5 RUVBL1 H2AZ2 WDR75 APRT MAPK15 SF3B3 PHF1 AMBP NAT10 RPS27 BLMH GNPNAT1 CDC73 PRCC PPP3CA TYMS SQOR UGGT1 IQGAP2 PPAN HSP90AB1 MTOR CASP8 ABCB10 H1-0 CPNE3 G6PD NIP7 SCYL2 CDK5RAP1 CALM2 WDHD1 UQCRC2 INTS1 NUDT19 EPHX1 MICU2 MRTO4 GATAD2B ANXA5 MMUT DMXL2 BPTF PUM3 SLC25A11 IGF2BP2 SRPRA SDHB PINX1 NT5C2 SNF8 TMX1 NME1-NME2 COG2 GMPR2 MAPRE1 PGD TFRC GSK3B THAP4 UQCRQ SSR1 AGT SUGP1 FARSB CD2BP2 UROD DNAAF5 LMAN2 NT5DC1 RAD50 SRP14 CARS2 GTF3C5 CDCA2 TOX4 EIF3K NUP210 DDX27 LBR RPL24 ALDH3A2 BROX WDR44 TNRC6A SSRP1 PHKA1 SMARCA5 POLR1A AGPS CENPV RAN RPL18 FHL1 S100A8 TMEM209 ACTN4 NAA25 RPL32 ASNS MYCBP2 TCOF1 FKBP11 SLK SMARCAD1 HSPD1 RHOG FASTKD4 PTPN1 NUP85 MYH9 AHNAK2 CYB5R1 TPX2 MRPS30 EEF2 DDX55 PDS5A YARS2 OTUB1 SLC25A3 THOP1 EXOC3 SETD1A SLC1A5 KIF5B CHD1 TMPO SAMM50 CHTOP NUCLEOLIN PLRG1 DHCR24 TSN GNA11 ATP1B3 NOL9 MDH2 NOP2 AIFM1 JUP SLC25A24 CHAF1B ERCC3 DDX50 ARL6IP5 CLPTM1L SLTM MAPRE2 ALDH9A1 GPKOW PPM1G FABP5 RCC1 NFXL1 SHTN1 ACTBL2 EIF3B FLNA PHF8 CDK4 KIF1A PCBP2 SORD FUBP1 ACTR3 DNAH3 NOL11 RPS13 LCP1 HNRNPA0 NDUFS7 TNIK AP3B1 POGZ TOMM7 WDR18 PIGS ZW10 KIFBP HNRNPU RNF113A SF1 GTF2B GCN1 HMGN2 WDR11 HDGFL2 PYGL IPO8 GPRIN1 ZNF250 YTHDC2 RPN2 METTL1 ANP32A EIF3H ZNF518A ERCC4 LTA4H GLO1 STAT3 PPIB NSFL1C DVL3 ELAC2 SF3B1 DARS2 SND1 PAXIP1 PRKAA2 ABL2 RUVBL2 PRPF6 SLC38A2 BAZ1A GNAI3 ZNF512 ECPAS DRG1 SNRPD1 ZFP62 UBE3A MLEC RPL38 SNRPC RPS3A KPNB1 NIPSNAP2 DHCR7 GAR1 TFIP11 PPP1CC STX12 DNPEP NDC1 AQR AGK RPL8 SF3B6 NT5DC2 CMSS1 PTP4A1 OSGEP EBP MGST3 PPP1R10 FBL KMT2C SLX4 VPS25 CRACD RPL27A CDKN2AIP RRP12 SYMPK PPAT SMAP1 PPP2R5D RAB14 CANX SNX1 SUPT16H COX15 DDX18 PUS1 ARAF GEMIN5 POLR1E MT-CO2 IDH1 CCNK HIP1R ETF1 SMC1A NOMO2 PDCD5 DAD1 KNL1 VTA1 KANSL3 PAFAH1B1 PITPNA TGM3 CKAP2 SHCBP1 GOT2 PIK3C3 DDX51 NUP153 RAB9A PDLIM1 MAT2A THOC5 PDCD11 THEM6 CISD2 NELFA RBM10 SPTAN1 CFDP1 RBM4 TBK1 VIM SDHA ATRX SEC22B PAPOLA BZW2 SEC11A SIN3A HNRNPK TP53BP1 SFXN1 MVK SLC3A2 RASA1 PRKCD MRE11 MAGED2 NACA NOP14 PDE8A COX4I1 PSMD6 DDX3X NASP UTP15 SLC25A4 CYP51A1 CDC23 ARPC2 AKR1B1 RNPEP RRM1 RPS6KB1 RAB35 GCLM NDUFS3 EIF3L PELP1 ZGRF1 PRPF19 PSPC1 PRKAG1 CLSPN KRI1 PIGK MALT1 ANPEP DDX10 RBM17 PLAA MAGT1 TOP2B AP3D1 OSBP PSMD2 DPYSL5 ZNF512B KARS1 TSR1 AURKA VAPA NCKAP1 DDX54 HLA-A TNPO3 RPSA RFC1 CARS1 SAFB TAOK1 XAB2 SLU7 SPTBN2 FAF2 DVL2 LIMA1 PSMD4 MTFP1 SAR1A TRMT10C SEC63 FDPS FAU MACROD1 ECH1 CPSF7 L3MBTL3 RPL7A ZNF384 UBFD1 POLR2B REV3L DNTTIP2 CDK9 VPS13A ISY1 ASS1 SPCS3 PRDX2 RPL7L1 RPS7 ARHGEF2 CCNB1 RBBP6 PRR14L PRIM2 HSPA4L RPS24 CNOT9 MYBL2 KPRP PNO1 RPL26 ABCF2 SLC25A5 MAPK1 ANAPC7 RAB21 TASOR SEC24A RAB2A PTPA AARS1 RAC1 GOSR1 EMC4 SKIC3 COXFA4 SRPRB VARS1 DHX16 MAD2L1 GSR SPART BCCIP EIF5B PEBP1 FAM193A H1-10 PPP2R5E HACL2 FRG1 FARP1 RBMX TMEM14C PPP2CA UBN1 FKBP8 VDAC1 B2M NCAPD2 BLM POLA1 MYO6 PSME3 PCMT1 PI4KA PKP2 MTA2 ARPC3 GRM5 TNRC6B ANKRD28 SEC23A MED14 EIF4E CHD4 IQGAP1 AGL AP3M1 PSMC1 EHD4 FEN1 CTTN CAP1 PALLD VAMP7 NAA15 ERMP1 COLGALT1 EIF2AK2 EIF3M PARVA TUBB PHAX SRSF11 DNAJC11 SCO1 COPS8 VAT1 ERLIN1 HSD17B12 ANXA2 RPL37A RPL30 NUP188 GMDS RBL1 ALDH18A1 ATP2B1 ERBB3 SRBD1 ZRANB2 RARS2 CIC LPCAT3 RPLP1 PLOD2 COASY AHCY C3 SMC2 CLINT1 NNT SHMT2 SFN SCCPDH IFRD2 ETFB PASK CCDC124 IGF2BP3 SEC31A RPL27 RFC2 PIP4K2A RACK1 RAB34 MOB1B SMU1 CCT8 HARS1 EIF4G2 PRKAA1 HERC4 UFL1 PCYOX1 ARHGAP1 ATP2A2 XPNPEP1 DDX1 PPFIA1 CCNB2 RPS9 NELFB NUP155 UBA2 SLC39A7 PRAF2 NUP98 TIMM23 LRPPRC ACLY ALDH7A1 SUPV3L1 EXOC4 RAB7A VCL HNRNPH1 RPP30 NCAPH PRDX3 SDE2 SACS ANAPC5 LRWD1 PPP6R2 XIRP2 EIF2B1 BCS1L ZNF638 IMPDH2 GRAMD1A MDH1 DSG1 TAMM41 HSPA1A ARID2 ALG6 ATP5F1C CAPZA2 RBM27 REPIN1 MRPS27 GTPBP4 FLNC ACOT9 CBX3 UIMC1 TIMM44 ELP3 BRD7 DARS1 EIF5A SEH1L RANGAP1 GSTO1 MCM6 AAAS CLUH TIPRL MED27 HUWE1 APC PIAS2 DHRS7 GNL3 TOE1 PDS5B LRP2 EXOSC9 POLR3C RPL9 SLC7A5 MAP1A HNRNPR H1-2 PANK2 MSH6 NDC80 MADD SERPINA1 ATP6V1H DDX39A PUSL1 NKRF AP2S1 NSF FUS ATP11C ALDOA ADSS2 DYNC1LI1 HAT1 TRIP13 CAPN1 SMC3 COPB1 RHOA RPS14 COPZ1 SNRNP200 PAK4 PIGT EIF4E2 PRMT3 SDCBP MVP CCT5 SECISBP2 RIF1 AP2A1 RPL4 DHRS7B UBA1 BYSL LIN54 USP7 YWHAB SETD2 TBL3 PSME1 EML4 FXR2 KATNA1 RPS8 HNRNPAB THOC2 SF3A3 VPS45 TBC1D5 PLS3 DHX38 CTPS1 PPIL1 ESD USP47 M6PR SELENOI PRMT1 RBM28 CSNK1E VPS29 RPL34 YWHAQ NCAPG TMED10 BCAP29 DDRGK1 CAND1 GPHRB VDAC3 AP2A2 HSP90B1 NOC2L BDH2 RPS2 EIF2S2 PRPF8 RPS20 NUP50 DLD TARDBP PRPF38B VAPB KDSR COQ8A LSM4 HEATR1 SEC61B PPP1CB GOT1 DDX47 RPF2 SERPINH1 GK GDAP1 PGK1 CEBPZ TOMM70 HERC1 RPGRIP1 MAP2K1 RBM5 MMGT1 FBXL18 SMCHD1 RDX TRAPPC5 BRD4 CFAP20 BTF3 KPNA3 S100A11 MAP2K4 EDF1 PAXBP1 PGAM1 TOMM22 OXA1L GCLC DBF4 RPL6 ASCC3 HDHD5 INTU EIF3D TP53 PDIA4 SNRPA1 RPN1 MRPS9 CCDC47 ARF4 ILKAP AHNAK ARPC1B HMGB3 CCNT1 ITIH4 NPEPPS ARCN1 MED1 FERMT2 ARRB2 ENSA TARS2 SKIC2 PKM YWHAZ MCCC1 VPS51 SSB EPHB3 SDAD1 CRKL TRAP1 HSPA9 ILK RRM2 ZNF451 KIF4A TRMT1 SNRPD3 CHD1L ANKRD17 FLNB FAM3C RAB13 SAP30BP GPATCH1 TOMM20 CDK1 MARK3 POLE PLCG1 NUDC CNP NUP93 PCNP WDR3 SUMO1 BTAF1 CMTR1 TARS1 RBM14 ARFGAP3 STMN1 KRTAP16-1 CDC7 RAB10 PPIL4 THG1L STAG2 RPS4X COMMD4 FARSA RPL13A TERF2 IPO5 C4B MMS19 TIMM50 RAB3GAP2 LRG1 CDC42 CNOT3 MTHFD1L CEP170 ANKFY1 MRPL22 TP53BP2 LARP1 PCCA FAAP20 GSTM3 EEF1E1 SNX27 AKAP1 PPP2R2A DDX17 ATP5MF FXR1 DDX52 DYNLL1 GTSE1 TOP1 PPP1CA CYB5R3 ORC2 OSBPL11 DDX5 RPL23A FKBP5 MPHOSPH9 PRPF3 PTRH2 MRPL16 CADPS2 NOL10 ETAA1 VIRMA STT3A GTF2F2 PRPSAP2 FANCI RALY NMD3 PSMA4 FIP1L1 SLC37A4 MTHFD1 SUMO2 VAMP3 CHAMP1 ILF3 TWF2 THRAP3 ATP5F1B RPRD2 HDLBP AHCYL1 XRN2 DHX36 SFXN4 FECH ZNF207 TRAPPC3 NEK9 BLVRA XPO7 SMARCA1 ADH5 A2M DDX42 OXSR1 ITCH PREX1 SART1 TMTC3 NARS1 CYFIP2 AAGAB POLR1B PGM2 MCMBP PRPS1 PRKCA PWP2 SRP68 PHF3 PSMD1 REEP5 FOCAD TNPO1 DRG2 TUFM CCDC22 RYR3 RPL35A SNRPB2 HMGB1 U2SURP XRN1 HCFC1 KIF2C EIF3A SLC2A1 DPH1 GTF3C4 KNOP1 AP1S1 FLII PREB RPL10A CLPB RBBP4 RPL3 PRPF4 RPL21 TUBGCP3 RFC4 SPAG7 EIF3F LRIF1 PSMG1 MCM2 GALNT2 HSPA8 TOMM34 B4GAT1 ZYG11B LRRC41 H4C1 CROCC ORC3 CCT7 WRN ABCB7 MCM7 BACH2 TXNL1 NAA35 IFT172 GRHPR SMG7 MOV10 CSNK1A1 PSMB1 STAU1 EPRS1 KMT2A PYGB RPS6KA3 TOP2A MTCH2 PDE12 ADAR YME1L1 PSMB5 SERPINC1 IFIT5 NR3C1 COPS7A RER1 KTN1 HECTD1 DNAJC7 RPL28 TUBGCP2 GFPT1 ZSWIM8 POLD1 COPA MAP1B SLC25A13 SPDL1 NPM1 MAP2K3 PRP4K FTSJ3 CAMLG PPP4R3A CHERP ZFP82 WAPL ESF1 CCT6A YWHAE PSMG2 WRNIP1 NR2F2 PPP2R1A IRS2 NIFK AFG3L2 CD63 PSMD12 FLOT2 LRRC40 SERPINB6 RPA1 RPL5 RPS15A ACTG2 MYO1C ARPC4 ACOT7 MORC2 TMEM97 RRBP1 CDK5 RHEB DACH1 NAMPT ZFP1 ALG9 PSMD13 TMEM43 RRP1 CLASP2 CPNE8 SERBP1 HNRNPA3 EXOSC10 NOP56 TMEM205 PRPF38A EIF2B2 SLC27A4 SLC16A1 ANKRD26 ADNP NCOR1 TRPS1 MKI67 ISOC1 SPCS2 MAPK3 SNRPE HSP90AA1 NCAPG2 SPTBN1 HMGB2 CAMSAP1 PTBP2 CACYBP HM13 GSPT1 NXF1 SMG1 POGLUT2 TST UTP4 PDCD6 SLC25A1 DNAJC2 KPLCE CSK SNX9 API5 CCAR2 COPS5 EXOSC8 RCC2 AP1M1 PGM1 WDR36 KPNA2 RBM25 PLS1 SIGLEC5 CUL4A CCT4 PFKP PRKACB NDUFB4 TSFM OBI1 EIF4A3 ZMPSTE24 LCLAT1 ADAMTS19 GSN AHSA1 RTN4 DEK TTC28 PARP1 RPS29 CRBN IDE EMC3 CKAP5 WARS2 EMC1 DIDO1 ACTR1A SYNCRIP HP1BP3 GTPBP1 OTUD4 SLC25A21 MRPL37 OCIAD2 EEF1A2 EEF1G FLYWCH2 SART3 SET PDCD6IP TK1 DIAPH1 ZNF687 OLA1 DVL1 GNAS CASK PPP5C ELMOD2 CORO7-PAM16 NONO CDK2 H1-4 CHD6 DBN1 ACSL3 IMMT NIPBL NUP205 NUDT21 MGST1 LTN1 SF3A2 UBA6 BRD2 DPP9 GLS HDAC4 KHSRP HNRNPM PLK1 RPS25 JPT1 RPL36 PSMB7 ARFGAP2 ATP5F1A PPIA SRPK1 FRYL FASTKD5 AKAP13 TELO2 TMEM63B CLTC CDK13 DHX15 HSPA4 POFUT1 NANS UTP11 DHX8 MTREX EIF5 VPS16 ELOB CLIC1 MYH13 DKC1 CHMP4B CSNK1G3 LARS2 TMEM33 CLASP1 SF3A1 LIG3 PABPC4 MYBBP1A MOGS ALDH2 ZFR SPEN EZR LEMD3 DDX56 RAB8A ACTC1 CAD NMT1 YTHDF3 RAB1A SMARCC2 TFAM TAF9B TTK PPP1R9A COX6C AGO2 MDC1 DPP3 UNG RPS18 OAT ERCC5 LPCAT1 CHORDC1 HELLS CDIPT PMPCA SNRPD2 GHITM NOL6 AHCTF1 RBM12 PSME2 DCAKD CKAP4 HADHA RECQL NOC3L PA2G4 AZGP1 ME2 HS2ST1 SERPINA3 UBE2M RPL7 UQCR10 ACO2 KIF11 SPON1 EXOC6 SNRPB AKAP9 BBX KNTC1 ZNF536 NAE1 RNF31 RPS3 MAST2 SCAMP3 COPS3 RFC3 SMAD2 LAMP1 RNF169 BIRC6 ALDH5A1 YARS1 LETM1 SLC25A6 U2AF2 NAA50 FLOT1 DDX39B EIF4A1 ARGLU1 PIN4 STX7 UTP14A EIF3C ATP6V1A MAP4K5 NEMF ACAD9 SNRPA BCAP31 COPG2 GNA13 TIMELESS CWF19L2 RPS15 RBM42 PNP RPL12 RO60 PSMB2 PRMT7 COA3 PTPN11 POLDIP3 SPTLC2 APOO EMC2 H2BC9 POLD3 CCT2 ELP1 JAGN1 CCAR1 MRPL44 FAM120A WARS1 ANXA7 MGA RTF1 UBAC2 IGF2BP1 PICALM UTP6 ERI1 LDHA ZC3H14 BRIX1 SESN2 MED16 DNM2 CTNNBL1 HK1 MYH10 FKBP3 GNL1 MCM4 TMEM165 ZFHX3 VDAC2 CUL4B ANP32B RPS6KA1 CWC27 PDIA6 LUC7L3 CPAP CYFIP1 YEATS2 CNOT12 JUN TMED2 NDUFA10 SUPT5H GTF2F1 POLR3B SCAF1 RBP4 SRP54 PPCS MCM5 RACGAP1 CARM1 MSN RPL11 OCRL CDC37 CMYA5 YWHAH HNRNPF SNW1 GDI2 TUBG1 SNAP23 RANBP1 TKT SMG9 RPL15 IPO4 MPDU1 EFTUD2 SERPING1 DCUN1D5 NDUFS2 PSMA7 RAD21 CNOT1 XPC GET4 RBM22 SCFD1 SYK SON MPC2 RPS26 ALG5 H1-3 PTCD3 LGALS7 RCL1 SCAMP1 MTA1 SNX5 POLRMT HACD3 XPOT ABCE1 UTP25 CORO1C KDM3B HIGD1A MCM10 ACACA SYNRG DHX9 ERO1A TPP2 RAB18 UNC45A PUS7 BCLAF1 EEF1A1 DCXR ZC3H11A ATP1B1 PGM3 PRC1 CNN3 USP54 ZMYM4 SLC35B2 TM9SF3 HNRNPDL PDCD4 CSDE1 EIF2B5 PSMA1 OSBPL8 UBLCP1 PPP2R5C DHX30 SENP6 FBRS MRPL48 ALYREF VPS35 PAK1IP1 TLN1 PFKM RBM39 CHID1 PSMD7 DAP3 MAP7D3 VAV2 PRPSAP1 RPS11 EMG1 CBS AURKB ARF5 NLE1 WDR43 TAF9 MAVS TTN PRKDC SURF4 RSL1D1 BRI3BP LARS1 ERH EIF2B3 NECAP1 GPI RRP1B BRCA1 CLK3 MYO1D CKB XPO5 KPNA6 PGRMC2 CACNA1D ADPGK MTCH1 STAT1 ANLN ATAD1 NUP160 BZW1 INTS12 ATXN10 HIGD2A PHIP COIL ESCO2 DNAJB1 SLFN11 RNF168 PSAT1 PGAM5 PSMD8 KIAA2013 ATP6V1C1 CSTF3 STIP1 ZNF598 RPS27L SERPINA5 MIA3 ESS2 THUMPD1 CCDC134 TBC1D10B CPSF1 CDC5L

Column: mmc1.xlsx-SAINT_NT_Analysis_MCM2_vs_GFP-PreyGene
Genes (1903): BRD7 PSMB1 CDKN2AIP API5 RPS16 ACADVL CTNNA1 AP1G1 ILF2 LIN54 DLD RAB6A VCL HECTD1 GOSR1 RPS26 DDX31 MAGED2 SLC25A13 SNRPB2 OXA1L MED16 CUL2 CHMP4B NSD1 BCS1L FRYL TPD52L2 GSR MTA2 GLS ACTG2 DNPEP DDX51 EIF4G2 PPP2R1A ALDH2 FLNB ZMYM4 PSMD11 MLEC CCT2 RPL10A CLTC YBX1 PRDX2 PUM3 SEC61B RASA1 SND1 DCAKD CCT3 DDX56 OSBPL8 ARF3 CAPZA2 NRDC MEPCE DPP9 RANGAP1 MTOR KNOP1 FBL DNAH3 ITGB1 ARCN1 H1-3 PPAN PRDX6 PKM MSN ATP5MG DDX28 HP1BP3 RNF213 SMG1 H1-0 KRR1 PRKAA2 GTF2F2 TBCB HNRNPA2B1 PRKACB SLFN11 MRPL44 RFC4 KMT2A YWHAQ RHEB DERA AKAP9 AGT RRAGA SLU7 VTI1B NSFL1C CARS1 POLR2E TWF2 MACF1 GCN1 CHERP DLGAP5 SERPINH1 PLS3 VPS29 MORC2 LTN1 ATP5F1A PPP2R5E ADH5 HDLBP AHCYL1 PHAX SMG9 CHD4 RALY POLR1B PFN1 NUP160 MRPS30 BRIX1 COPS7A KMT2C ARHGAP29 CHD8 TFRC IRS2 RFC5 C4B XRN1 MATR3 UTP15 SYNE2 FBRS PPP1CA OTUB1 PPP4R3A SUMO2 UTP20 GRHPR NDUFA9 SF3B6 SIGLEC5 VCPIP1 AP1M1 DSG1 DHX16 HIP1R RPRD2 DVL1 SMG7 BCAP29 VAV2 EEF1A2 ARGLU1 SEC24C SAFB APEX1 AHCY COX15 CWC27 PTRH2 SMARCAD1 HDAC2 RBM4 TSN MAP1B PPP1R10 FASTKD5 TMED2 VARS1 U2AF2 PARVA MAP4 DIAPH1 PHIP NFXL1 NT5DC2 TMEM201 MAP2K3 RPL37A CNOT3 COASY PCNP NOP2 DIDO1 EMG1 CHAMP1 STAG2 NCAPD2 CLSPN RALA HSPA8 MSH2 HERC2 PCBP1 TOMM70 LIMA1 POLRMT TIMM50 RPS6 ZRANB2 REPIN1 TAMM41 SELENOI NDUFS3 COLGALT1 CCT6A ZFR CLK3 PGM3 SERPINA1 RBMX PCID2 DAP3 MTFP1 SMC3 PRKACA THG1L ESYT1 POGLUT2 KDM3B GFPT1 PAFAH1B3 ZZEF1 HMGN2 NUP188 MAT2A TOMM7 MRPS27 SPEN FARP1 GCLM ALDH18A1 DKC1 CCDC47 CTH SAFB2 PRPF6 RNF169 ETF1 SNX1 HEATR1 SLC25A21 KPNA2 PSPC1 RNPEP FLOT2 AKR1B1 RPL28 IQGAP1 MYO6 SCAF4 GRAMD1A HERC1 PUS1 MAP2K4 ELP3 TOP2A MCM5 SCO1 ZNF638 RPL12 VAMP3 MYBL2 CCNB2 KRT18 NOL6 RPS19 RDX DPH1 RAN ARID2 SMARCC2 TSR1 ITCH CEP170 DDX47 VPS39 ZNF318 DCXR ANKRD28 WDR12 CASP8 CCDC22 CPNE8 CACYBP SYNCRIP KHSRP DNAAF5 AFG3L2 SDHB RPS18 MICU2 STAT1 GBE1 LCLAT1 ISOC1 G3BP1 TNIK DNAJB1 RAD50 GTSE1 LMAN2 PFKL XPC PA2G4 NOL10 MCMBP MSH6 RARS1 NUCKS1 IK FLII H1-2 BACH2 PPCS PTPA KPNA3 MRPL48 RBBP6 MYBBP1A PDCD10 LRIF1 ATP5F1C FLOT1 EXOSC10 DHX9 TBL3 PREP MCM10 CACNA1D PPP2R2A ANXA7 RPS11 NDUFS7 NCOR2 MED27 ERLIN1 MRTO4 MARK2 BAZ1A DDX24 CDIPT PI4KA RCC2 UBR4 GTF2A1 HNRNPR GSTK1 NSUN4 PCYOX1 BZW1 STX12 DNAJC11 MTCH1 CPSF1 MAPRE2 ADSS2 NASP TSLIG3A SMAP1 AGO2 ECPAS OCIAD2 AP2S1 SPTLC1 RPS24 MPC2 PAPOLA THOC5 TRIM25 CALM2 CNN3 ARAF MAPK3 MVK SMARCA5 CPAP FAM193A SCAF1 RPS29 POLR1E TAGLN2 GSTO1 RACK1 UNC45A TIMELESS CASK CIC AGPS PTPN23 ZNF687 EMC7 MAVS NHLRC2 CMBL EXOC3 FDPS XPO7 PIAS2 TRAPPC5 MOV10 ILK LMAN1 RPS9 GTF3C4 RBM12 CD63 PSMD4 LRWD1 ARHGAP1 PGD EMC2 VCP BIRC6 CKMT1A NOL11 WDR44 PLCG1 AP2A2 SYNRG RPS4X ASCC3 ABCE1 GPRIN1 SURF4 BRD2 RRP8 SRPRB SNRPE GNL1 CDC27 CDK1 WARS2 EIF3B DACH1 NBN DIMT1 ARF5 COPB2 NOM1 VAT1 NOC4L RAB2A INTU ZFP62 HNRNPUL1 SMC1A MYH13 UTP14A CDK12 MGST1 PPP2R5C CMTR1 AP3S1 GOLGA6L4 CHCHD2 PRRC2B SQOR GTPBP1 PTP4A1 MDH1 CCT8 UNG SET FXR2 TUFM MKI67 ZFP1 FABP5 SMAD2 KPRP DRG2 PRPF4 TAF9 ATAD2 TCF20 COG2 NCDN INTS12 DHX38 EIF5 WDR18 CAMLG CMSS1 RPS6KA3 LSM4 SNF8 UQCRQ ZW10 EEF1E1 TNPO3 WDR75 PTPN1 TTLL12 PRKCD RBM10 HDHD5 TMEM14C RPL22 NXF1 SUPT5H HNRNPH1 UBLCP1 HSP90B1 AGPAT5 SCAMP1 SDCBP RBL1 TMPO RPS15 ZYG11B GNL2 PREB RPL31 CLASP2 PGAM1 MARK3 CRKL MT-CO2 NCOR1 VPS45 ALDH3A2 NECAP1 OLA1 CAP1 PSMA1 EMC4 PDE8A SPTLC2 IFRD2 GNA13 CBS FRG1 CCNK PRRC2C EIF2B5 EEF1G NSDHL ZNF598 NOC3L SERBP1 FAM162A GSK3B PLGRKT CDK13 AAAS PKN2 TNPO1 ESCO2 BRCA1 EXOC6 DMXL2 PHB1 SRP54 RACGAP1 RAB18 SDHA RPS7 EEF1A1 FUS PINX1 OPA1 VDAC2 ABCB10 YTHDF3 GLO1 ATP11C NOC2L COXFA4 HNRNPC FDFT1 NNT SIN3A FECH ATP5F1B SEC61A1 ALDH7A1 EMD SETD1A PSMA7 RPL36 CAND1 TBC1D5 SERPINA3 CHTOP EPB41L3 SNRPB HAT1 CHORDC1 DHRS7 AIMP2 ELOA PPM1G TGM3 ARPC2 CCDC88A RFC1 TXNRD1 TRIM28 ATP1A1 CYC1 STMN1 AP3M1 CPNE1 ACIN1 VPS13A CDC7 SRPRA NIPBL RPS14 CROCC ANXA5 MALT1 GNAS SNRNP200 CPNE3 ALDH9A1 CHID1 BLTP3A CD2BP2 SLC25A5 PPIL4 ARPC3 JUN RYR3 GNPNAT1 CCAR2 SACM1L MADD PTCD3 FKBP4 NLE1 CWF19L2 SENP6 NUF2 KIF4A AP1B1 NEMF GTF3C1 PPP3CA ERCC4 PPP2CA BROX RRM1 OSBP CKB DDX52 SHCBP1 SRP68 MRPS24 PLAA MRPS9 RAB10 CAMK2D RTN4 PHF8 PAICS DARS2 EIF3C BPTF SNRPA PASK RHOA BBX SLTM PPP6R2 YTHDF2 ASPH TRAPPC3 CEBPZ DBN1 DBF4 DDX1 LARP7 ABCD3 XRCC5 KRI1 ZNF512 NDC1 RPS27L FAM120A IFIT5 EDC4 AURKB XRN2 RPL4 HS2ST1 GSK3A BDH2 PCCA CTPS1 CDK9 HDGFL2 TMTC3 LTA4H SLC2A1 SLC35B2 PSME3IP1 PCNT RER1 MINPP1 NOMO2 CFDP1 PPIB GATAD2B NANS APEH CUL4A BTF3 TP53 NUP153 RPL30 CENPV CSNK1A1 CNOT12 ATP5PB DHX15 NSUN2 MTREX BSG MICU1 DDX5 ADAR ADSL STRBP WARS1 SRBD1 RPL7L1 EIF4G3 CDK2 RPL8 LRPPRC SLC37A4 CSK ZC3H14 IQGAP2 MTHFD1L MDN1 SSRP1 DNAJC2 PPIL1 TMEM205 MAP1A MOGS CRBN MTX1 RRP12 KTN1 DDX42 CLIC1 ATP5MF PALLD POLR3A EIF3A CERS2 IFRD1 SUMO1 NOP56 TSFM FUBP1 XAB2 TUBG1 ACTR3 HSPA4 ATP2B1 SUPV3L1 FHOD1 PRCC CARM1 ARF4 HSPA1A PPAT YARS1 MACROH2A1 TTN SNW1 RNF168 ARFGAP3 OSBPL11 DPYSL5 GSN RPS3A MOB1B PSMD12 TK1 SF3B3 SUGP1 VPS25 RARS2 STK11IP THOC2 WRNIP1 RIF1 PSMB2 EIF4A1 RPL11 CLPTM1L LCP1 UBN2 HM13 MAPRE1 TP53BP1 VAPB PRMT5 DHRS7B PCMT1 BTAF1 EMSY DAD1 TRMT1 GALNT2 ZNF250 YEATS2 SLC25A6 CYFIP1 VPS35 FAAP20 DNMT1 RAB5C DDX27 PRPSAP2 TPP2 EPHX1 SLC25A22 DDX39A APOO SCAMP3 RNF31 EPHB3 ATAD5 PICALM CLPB HACL2 RPL38 XIRP2 NELFB SHMT2 CDC5L PLD3 GHITM SFN IGF2BP1 GTF2I ZSWIM8 PSMB7 YME1L1 THAP4 TRIM33 NUP85 HSPG2 PSMD7 BLM NUDC MCM3 GET4 MLH1 DDRGK1 ATR RAB9A MRPS35 CDCA2 FERMT2 DDX10 HLA-A OCRL RPS8 SERPING1 SLC38A2 ITPR3 SEH1L HDAC1 NCAPG2 DNAJC7 CYB5R1 ZNF207 YARS2 TPX2 ALG6 KYAT3 SYMPK NIPSNAP1 SGPL1 BYSL ALDH5A1 AKAP1 PTBP2 PYGB PABPC4 PEX5 PAK4 MYO1C LRRC41 DNM1L BZW2 PES1 RDH11 PPP1CC SERPINB6 B2M PRPSAP1 ANAPC7 IPO7 CMYA5 CRACD FANCI SNX9 DVL3 NAA50 VPS36 BCLAF1 SETD2 TFAM ROCK2 CKAP2 SLK PIGS SEC24A AHNAK2 NKRF WDR46 BMS1 MAD2L1 LONP1 IDE CYFIP2 DDX21 COX6C MCM7 SEC23A SLC25A3 GDAP1 FEN1 POLR2B SRPK1 SKIC2 LRG1 HNRNPM ARPC4 COG4 HADHA MMGT1 ZCCHC3 PNP M6PR TNRC6B ADNP L3MBTL3 RPS27 APRT PRIM2 PDCD6IP ENSA MYH9 RPL23 ANPEP FAM50A FOCAD RPL34 FLYWCH2 SEC63 TYMS SRP14 FASTKD4 SNAP23 MED1 TAOK1 EMC1 STT3A ANKFY1 SKIC3 MAST2 AP2M1 ATP2A2 TMEM165 USP7 KIFBP IFT172 PRKAA1 CDC23 CUL1 ACOT9 HNRNPDL FAF2 MCM2 MMS19 RECQL EIF3E CRNKL1 GDI2 PGRMC2 EFTUD2 PSMA4 TARDBP UBA6 DEK PRAF2 DOLPP1 TCERG1 YTHDC2 DDX54 AARS1 WRN MCM4 THUMPD1 POGZ GPATCH4 CNP NAA25 KIF26B WDR43 ZNF711 TBC1D10B TFIP11 ALYREF TOMM22 CLUH ZMPSTE24 VIRMA EIF4A3 CISD2 MCM6 EIF3K DNM2 TOMM34 LRP2 VDAC1 KIAA2013 LIG3 KANSL3 MAZ SLC25A1 HNRNPK RCL1 VPS51 DPM1 VRK1 PSMG2 RAB13 DDB1 KNTC1 LRRC40 GMDS USP54 H1-4 TASOR ESD JAGN1 SLC3A2 MAGOHB PAFAH1B1 PRMT3 SEC31A KRTAP16-1 MVP SCFD1 TMEM214 TMX1 COPZ1 UTP11 WDR11 ERCC3 AHSA1 POLDIP3 RPF2 UFL1 TARS1 GPATCH1 HSP90AB1 ACAD9 WASHC5 LARS1 GAR1 OCIAD1 HSPD1 NUP210 KATNA1 SART1 PHF3 TIPRL LBR RTN3 PSMB5 PPP1R9A ZFC3H1 DDX17 CCNB1 EXOSC9 ATP1B1 XPNPEP1 OXSR1 TOMM40 RANBP1 ERH RNF113A RRM2 TMEM97 GNA11 ELMOD2 SLC1A5 FKBP8 FBXL18 PRKCA NDC80 VPS26A FARSA RPLP0 ATIC ATAD3A RRAGC AGL ERO1A SWAP70 PDCD6 USP39 CHD1 HMGB2 ASS1 BRD4 RAB21 EIF2S2 LARP1 XPO1 THRAP3 MAPK1 MAP4K5 DYNLL1 PEBP1 PSMG1 PRPF38A NPM1 NOL9 AP2A1 PRDX1 RAB7A ZFP82 PPFIA1 PDS5B KHDRBS1 DYNC1LI1 GPKOW SNRPC GOT1 CORO1C VTA1 TRIP13 EIF3M OSGEP ZNF518A KPLCE HNRNPA3 SNX5 PHGDH CYB5R3 RPS23 DNTTIP2 GNPDA1 TEX10 MTA1 PRMT7 RPL19 PYGL THOP1 PIP4K2A OTUD4 PDLIM1 DDX18 FIP1L1 TOP1 DHCR7 HK1 COX4I1 UTP6 COIL AKR1A1 SACS ILKAP LDHA DRG1 NMD3 NAT10 NEK9 EIF4EBP1 PMS2 FAU ALG9 TPI1 PLOD2 HCFC1 PIGT TECR MTHFD1 PLK1 GMPR2 ADAMTS19 GTF2F1 ISY1 YWHAZ POLD3 SUPT16H EIF2B2 HERC4 ZNF536 FKBP11 ARFGAP2 SCYL2 RPS2 ABCB7 PAK1IP1 SARM1 MAGT1 MED14 PSME1 SNRPD3 GNL3 DNAJC19 MPDU1 COPA DHCR24 PDS5A TST DDX39B PRC1 RO60 BOD1L1 NACA ARRB2 RBP4 SF3B1 KPNB1 PARP1 BCAP31 EIF2B3 RAB35 RAB1A TNRC6A DIS3 ELAC2 PAXIP1 GNAI3 SMC4 PRPF31 CCT7 WDSUB1 RPS15A ERI1 EXD2 SLX4 HLCS ARF6 ETAA1 HSP90AA1 SEC23B COPS3 H2BC9 SPCS3 SART3 CDK5 MAP2K1 ALDOA TMED10 XPO6 HDAC4 ZGRF1 GGH WDHD1 MGA CCT4 HSPA9 REV3L RSL1D1 VDAC3 PDIA4 DHX8 TAF9B NOP58 ESS2 GLUD1 PLEC AMBP PGM2 DDX6 STX7 ILF3 NDUFA10 SLC25A24 BRIP1 ABCF2 DHX30 RPL7A GEMIN5 DCUN1D5 UBE2M MPG ERBB3 PGK1 YKT6 RHOG PSMC2 CWF19L1 EIF5A RUVBL2 RBBP4 SSB ARL6IP5 TCP1 HNRNPAB TUBB RPLP1 SLC25A4 HIGD2A VIM NARS1 COPS5 STAT3 SRSF11 CDK5RAP1 HNRNPA0 SF3A2 ACTR1A AP3D1 TIMM23 SPCS2 SERPINA5 SHTN1 PTPMT1 CYP51A1 PMPCA XRCC6 COPS2 PSMD1 FKBP5 SMU1 PDCD11 ATXN10 PC PRPS1 APC NCAPG UBA1 RPN2 HMGB1 SRRM1 AIFM1 NUDT21 FARSB RBM5 PRKAG1 MGST3 HACD3 TMEM43 ELOB MRE11 COQ8A SPON1 CLINT1 YES1 EXOSC8 VPS16 CHD1L SAMM50 POLR1A MPHOSPH9 RCC1 BCCIP APBB1 CCT5 NIPSNAP2 RAB3GAP2 POLA1 GRM5 SUGT1 RAB14 CSE1L C3 RBM17 NUP50 SEC22B MBOAT7 NT5DC1 ACTC1 MAP7D2 KARS1 SF1 BRI3BP FASN SNRPD2 FTSJ3 NAA15 SPDL1 ANXA2 YWHAB SSR1 ARFIP1 ACSS1 TM9SF3 RPL26 LANCL1 SPTBN1 ANKRD17 EDF1 GYS1 TP53BP2 ORC2 TMEM209 SETX CAMSAP1 ACOT7 UIMC1 GAPDH CSNK1E AAGAB TOX4 COMMD4 CKAP5 ANP32A SPART NONO TELO2 MTDH CYB5B EML4 ENO1 TM9SF4 NIFK ORC3 SMCHD1 RPS25 ETFB GART PKP2 SBNO1 NR2F2 GSTZ1 ERCC2 JPT1 CBX2 IRS4 SFPQ ABCF1 PPP1CB CHAF1B RFC2 NAA35 RBM15 CAPN1 GTF3C5 IARS1 ACAT2 PWP2 MTCH2 PFAS STIP1 ESYT2 CPSF7 LAS1L RPP30 UQCR10 MCCC1 FHL1 TWF1 EIF3F H1-10 JUP PRKDC HUWE1 CSNK2A2 EIF3H HNRNPL EHD4 FKBP3 SLC16A1 CCDC93 ERMP1 SESN2 TBK1 HARS1 EZR NUP98 ATP5PO CNOT1 COPG1 PSMC1 OAT ASNS DHX36 RPL17 ESF1 CARS2 NCKAP1 ZNF512B S100A8 POFUT1 FMR1 RPL18 ATP6V1H RPL21 RRBP1 NAMPT MRPL37 LPCAT1 OGDH PPP5C NR3C1 IPO8 EIF2S3 MRPS7 RPN1 SALL2 NAE1 PPIA RTF1 PHKA1 LRP1 NSF HGS PUS7 IMMT PSMD3 SNRPA1 PRIM1 LARS2 WDR70 IDH1 POLD1 NUP93 ATAD1 MRPL22 MYO1D HPRT1 SNX27 HNRNPF TXNL1 SAP30BP ACLY PRPF38B SF3A1 RPL27 PITPNA SNRPD1 MMUT AURKA TMEM33 PRPF8 UBFD1 H4C1 SFXN4 IPO4 PRDX3 SUB1 CAPN2 ARHGEF2 LUC7L3 H2AZ2 RBM25 PIK3C3 DDOST CTTN PTBP1 RPL3 EIF2AK2 EIF2S1 KIF23 COPG2 UBN1 BAZ1B TUBGCP3 SLC27A4 TOP2B SF3A3 NELFA TMEM63B USP14 RPL35 PDCD5 NIP7 INTS1 CDC42 PHB2 GANAB EEF1B2 RPS13 LDHB PAXBP1 IMPDH2 CDC37 PTPN11 PGM1 TKT KPNA6 SMC2 IGF2BP2 PIGK WDR36 CCNT1 SPTBN2 ECH1 LPCAT3 LETM1 CHD6 GSTM3 DDX50 G6PD EXOC4 RRP1B CADPS2 DDX55 SENP3 RPS6KA1 NPEPPS REEP4 AP1S1 NUCLEOLIN MASTL AGK RANBP2 UQCRC2 CFAP20 GPI REEP5 COPB1 EXOC2 AQR UBAC2 CDC73 RPSA RPS3 NCAPH UTP25 NMT1 GTPBP4 PSMD8 AHNAK TERF2 SUGP2 TMX3 NDUFS2 IPO5 EIF2A GK EMC3 NCBP1 PHF1 EIF4A2 KIF2C ARHGDIA GOT2 CSTF3 PLRG1 STT3B B4GAT1 DPP3 NUP214 U2SURP FLNA TTK MAP7D3 RBM27 EIF3D MAPK15 ZC3H11A CSNK1G3 HMGB3 RBM28 UBA2 TRPS1 TMED9 BLVRA RBM14 KIF1A RPL23A RPL24 PDE12 EXOSC3 RPS20 NUP205 PRMT1 UROD WAPL PSME2 RPL32 ZFHX3 SAR1A USP47 SCCPDH PSMD2 ATP6V1A AZGP1 KIF5B HNRNPU CUL4B RBM42 TARS2 RPL27A BLMH RPL13 A2M UGGT1 SFXN1 RPL29 CKAP4 MYH10 ITIH4 EIF5B ELAVL1 OBI1 GCLC TOE1 S100A9 RPA1 RBM39 PDCD4 METTL1 NUDT19 RAB8A SSR4 VAMP7 VAPA RPL5 PSMD6 RPL7 LRRC59 SLC25A11 PUSL1 AHCTF1 EIF4E ANP32B THEM6 ARPC1B MYH14 TIMM44 RPS5 CBX3 ACACA KDSR TRIO SDAD1 PRPF19 NDUFB4 SUN1 ATRX TUBGCP2 POLE HADHB SPTAN1 HIGD1A CCDC124 CSDE1 TLN1 ERCC5 PCBP2 RAC1 CNOT9 EBP RFC3 MRPL16 SF3B2 PELP1 SMG8 PITPNB CCAR1 RAB34 TMX2 AP3B1 GTF2B RAD21 CUL3 CTNNBL1 ACSL3 PPP2R5D CISD1 LEMD3 ANKRD26 ATP6V1C1 ALG5 XPO5 ELP1 PFKP ME2 RPS6KB1 MYCBP2 RAB5A DDX20 FXR1 MDH2 NUP155 STAU1 RPL14 PRR14L PTGDS RPL6 ZNF384 SLC7A5 SON PDIA6 PRPF3 ACTR2 ACTN4 UTP4 PRP4K TTF2 HSPA4L RNASEH2B POLR3C MRPS2 TTC28 YWHAE EIF2B1 XPOT TRAP1 HSPH1 RBM22 ACO2 PSMD13 CDK4 YWHAH RPGRIP1 ADPGK MIA3 SEC11A GPHRB EBNA1BP2 AKAP13 FLNC PGAM5 PSAT1 DARS1 POLR3B PREX1 MACROH2A2 COA3 DYNC1H1 SORD SPAG7 LAMP1 RRP1 CYCS HSD17B12 SYK CLASP1 ACAT1 KIF11 HNRNPA1 MDC1 CAB39 RPL13A SMARCA1 IGF2BP3 DVL2 NOP14 CAD PSIP1 GSPT1 PLS1 PNO1 MACROD1 TCOF1 SLC39A7 LEMD2 RPL15 TOMM20 ANAPC5 PUF60 EEF2 ZNF451 ATP1B3 SERPINC1 WDR3 ABL2 SDE2 CCDC134 FAM3C CNDP2 COPS8 TRMT10C HELLS NT5C2 ANLN UBE3A DDX3X RPL9 EPRS1 EIF3L KNL1 RPL35A PIN4 PSME3 ACTBL2 LGALS7 RUVBL1 ATP5MK PANK2 CANX UTP18 IPO9 CUL5 SECISBP2 PFKM EIF4E2 S100A11 DSP

Column: mmc1.xlsx-SAINT_NT_Analysis_MCM2_vs_GFP-HEK293FT_Control_selection; mmc1.xlsx-SAINT_NT_Analysis_MCM2_vs_NLS-HEK293FT_Control_selection
Genes (289): SUPT5H NOC3L THOC2 NAT10 SMCHD1 DRG1 PAK4 WDHD1 MSH6 GNL2 XAB2 RSL1D1 SEC22B U2SURP AMBP NOL6 YKT6 PAPOLA CDC73 L3MBTL3 PSMC1 ADAR OBI1 CKAP5 SRPRA GTF3C5 MED1 SAFB PSMD4 CDCA2 SNW1 CISD2 CCAR2 RPL10A CPSF1 PRMT5 RNASEH2B WRNIP1 VAPA MCM5 NAA15 CHAMP1 PPM1G FXR2 RPL14 HSD17B12 TCERG1 NUP153 RPRD2 EIF2B1 RBM10 DVL3 DKC1 PRKAA1 BAZ1B CDK13 PGAM5 PRPF6 NUCLEOLIN USP39 RBM25 SMARCA5 SPART MAP4 LIN54 RPL29 BYSL COPS3 SCO1 BRIX1 WDR36 DNMT1 MCM4 ARF4 RRP12 ZC3HAV1 WASHC5 MKI67 B2M NOC2L DDX54 MRE11 ILKAP NUP50 DIDO1 ERCC5 MCM3 LIG3 CDKN2AIP HAT1 PRRC2B ITIH4 RPL24 HNRNPF MTA2 EIF4G3 TOP2B TAF9 LARP1 TPX2 RPL13 UFL1 DDX24 EMSY RER1 PARP1 CUL5 CD2BP2 SART1 RBM27 BPTF SERPINA1 ZC3H18 RPL17 PPP2R5D SERPINA3 LRIF1 CCNT1 ABCE1 PSPC1 CHERP ABCF2 GPKOW SAFB2 SUGP2 POLA1 DPM1 NUP214 NSFL1C VPS26A SART3 PCNP MTA1 SLC25A1 MDC1 SF3B1 RPL8 POLD3 RRP1 SUGT1 SEC61B BCLAF1 BZW1 IRS4 ADNP RPL7A RPA1 API5 NKRF NONO CPNE3 CUL3 DHX15 HNRNPA0 RPL6 BMS1 NPM1 CMTR1 DDX42 RPL18 CSTF3 NOP14 SRP68 PES1 SLC25A13 ALDH3A2 NUDC SERPINC1 YTHDC2 TMEM97 CFAP20 ZNF638 SFXN1 MYBBP1A VAT1 SUPT16H PFKP APBB1 RANBP2 YEATS2 PRCC RPL37A PDS5A SMARCA4 TEX10 RPF2 HCFC1 GTF2I NR3C1 DDX18 NELFA SF3B2 NOP2 MCM6 PDCD11 STT3A ORC3 HELLS TRIM25 RPL7L1 GTPBP4 TMEM33 TMED10 KIF23 TXNL1 STAG2 FTSJ3 CUL4B WAPL EXOSC10 DNAJB1 AP1G1 RPL28 CWF19L1 CFDP1 TOP1 AURKB PUS7 HP1BP3 NOP56 FEN1 RHEB RRP1B ORC2 INTS12 LBR ABCD3 NOP58 INTS1 PWP2 EIF3L ZNF512 WDR70 ZC3H11A RPS27 RIF1 SENP6 PDS5B PSMD3 DDX6 TOP2A NASP RPS6 TRIM28 TOX4 GPATCH4 ZNF384 THOC5 ABCF1 FAM50A DVL2 SF3A1 AHCTF1 NDUFA9 XRN2 CHMP4B DVL1 MCM2 THRAP3 CKMT1A DDX21 SLC25A11 FANCI AP1M1 BZW2 COPA POLDIP3 GATAD2B ZFR TCOF1 VRK1 IK U2AF2 RBM17 PIAS2 NACA CRNKL1 DIS3 RECQL SRP54 KNL1 MCMBP NSUN2 APEX1 SALL2 RBP4 MRTO4 SLC25A4 ANLN
